Paper: PMC9715334
Gene lists read by software from the paper's tables and supplementary files (Rummagene). Names were converted to human gene symbols, whatever the organism studied; row order is not kept.

Column: 6986445.f1.docx-0-Gene
Caption: Supplementary Table 1: the primers used in this study. Supplementary Figure 1: expression levels of p38 MAPK and p-p38 MAPK in 6 HCC cell lines and their inhibition rates at different concentrations of anisomycin for 24 h. Supplementary Figure 2: the expression levels of stemness-related proteins and apoptosis-related proteins. Supplementary Figure 3: the expression levels of epithelial-mesenchymal transition-related proteins in HCC cells after 24 h DMSO, anisomycin (AN), or AN+SB203580 (SB) treatment. Supplementary Figure 4: the protein expression level of p-H3S28 in Hep3B and HCCLM3 after 24 h anisomycin (AN) treatment. Supplementary Figure 5: cell death rate detection was performed on cells treated with DMSO, anisomycin (AN), or AN+ ferrostatin-1 (AN+Ferr-1) for 12 h by flow cytometry. Supplementary Figure 6: NCOA4 played an important role in the p38-ferroptosis axis. Supplementary Figure 7: the protein expression levels of GPX4 in Hep3B and HCCLM3 cells. SB203580 (SB) was used to rescue cells from anisomycin (AN) treatment. Supplementary Figure 8: the rescue of anisomycin-induced lipid-ROS by SB203580 and SP600125 in HCCLM3 cells after 24 h treatment or coincubation  Click here for additional data file
Genes (10): ACTB, SLC3A2, GPX4, LPCAT3, PRNP, FTL, NCOA4, GCLC, SLC40A1, FTH1
